Paper: PMC9404377
Gene lists read by software from the paper's tables and supplementary files (Rummagene). Names were converted to human gene symbols, whatever the organism studied; row order is not kept.

Column: Data_Sheet_2.xlsx-Table_S1-Table_S1_Primers_used_for_quantitative_qRT-qPCR_analysis
Caption: of the internal control, GAPDH. The primer sequences used for RT–qPCR are available in **Supplementary Table 1**  Click here for additional data file
Genes (5): GAPDH, IGF2BP1, LRPPRC, YTHDF3, ZNF217

Column: Data_Sheet_2.xlsx-Table_S3-Table_S3_The_immune-_and_apoptosis-related_target_genes_modified_by_m6A_regulators_in_IA
Caption: of the internal control, GAPDH. The primer sequences used for RT–qPCR are available in **Supplementary Table 1**  Click here for additional data file
Genes (188): ADM2, AGTR1, AKAP1, ALDOC, AMOT, ANGPT4, ANGPTL4, AQP3, AQP9, AR, ARHGAP11A, ASB2, ASPM, ATP1B1, AURKB, B4GAT1, BASP1, BAX, BMP1, BUB1B, C5AR1, C5AR2, CAB39L, CADM1, CAMK2G, CCR1, CCR4, CCR7, CCRL2, CD44, CD48, CD55, CD72, CDC20, CDC6, CDH2, CDK1, CDKN1A, CELSR2, CENPK, CENPU, CIITA, CLCF1, CLCN4, CLSPN, CLU, CMTM7, COL9A3, COLEC12, CRLF1, CSPG5, CSRP1, CTSB, CTSC, CTSS, CTTNBP2, CX3CL1, CXCR4, DEF6, DTNA, DUSP4, EDN3, EDNRB, EREG, ESPL1, F2R, F2RL1, FABP4, FCER1G, FGF14, FGFR3, FNDC3B, FPR1, FST, FSTL1, G0S2, GATM, GDF15, GDF7, GFOD1, GLDC, GLP1R, GNA15, GRIN1, HMOX1, HPGD, HRK, HSPA6, IFI30, IL10, IL12RB1, IL1R1, IL1RAP, IL2RB, IL7R, INHBA, IRF4, ISG20, ITGA7, ITGAL, ITGB4, JAKMIP2, KRT18, KYNU, LGMN, LGR5, LIFR, LILRB3, LMNB1, LTBP2, LXN, MAOA, MAP2K6, MKI67, MMP9, MXD1, MYBL2, NCAPG, NDC80, NEDD9, NET1, NOD2, NR3C2, OLR1, OSM, PAPSS2, PLAUR, PLXNB1, PLXNB3, PRDM1, PTN, PTPN22, PTPRC, PTTG1, RAC2, RCN3, RHOH, RIMS3, RNASE6, S100A11, S100A12, SEMA3C, SEMA6D, SERPINE1, SERPINH1, SHC4, SIGLEC15, SKIL, SLC11A1, SLC16A3, SLC2A3, SLC37A2, SLITRK5, SOX2, SOX4, SSTR5, STC2, STK17B, TES, TGIF1, THBS1, THRB, TIMP1, TLR1, TLR2, TLR8, TMEM158, TMEM45A, TNFAIP3, TNFRSF10B, TNFRSF10D, TNFRSF11B, TNFRSF12A, TNFSF9, TPD52, TPX2, TUBA1C, TYMP, TYROBP, UBE2C, UGCG, UPP1, VCAN, VDR, VEGFA, VIPR1, XK, ZC3H12A

Column: Data_Sheet_2.xlsx-Table_S3-Unnamed_1
Caption: of the internal control, GAPDH. The primer sequences used for RT–qPCR are available in **Supplementary Table 1**  Click here for additional data file
Genes (7): FTO, IGF2BP1, IGF2BP3, RBM15, YTHDC1, YTHDF2, YTHDF3

Column: fnagi-14-973258.nxml--Gene
Caption: a set of 24 acknowledged m6A regulators (14 writers, 8 readers, and 2 erasers; **Table 1**)  The detailed descriptions of 24 m6A regulatorsALKBH5FTOYTHDC1YTHDF2YTHDF1ELAVL1YTHDC2FMR1HNRNPA2B1IGF2BP1IGF2BP2IGF2BP3LRPPRCYTHDF3HNRNPCEIF3AMETTL3METTL14RBM15WTAPCBLL1ZC3H13METTL4ZNF217
Genes (24): ALKBH5, CBLL1, EIF3A, ELAVL1, FMR1, FTO, HNRNPA2B1, HNRNPC, IGF2BP1, IGF2BP2, IGF2BP3, LRPPRC, METTL14, METTL3, METTL4, RBM15, WTAP, YTHDC1, YTHDC2, YTHDF1, YTHDF2, YTHDF3, ZC3H13, ZNF217
